Paper: PMC6696388
Source: Rummagene, which extracts columns of genes from supplementary tables. Genes are given as human symbols even where the study used another organism, and not in the table's order.

Column: ijms-20-03754.nxml--Polymorphism
Genes (6): DNMT3A DNMT3B MTHFR MTR MTRR TYMS
